Paper: PMC1770936
Source: Rummagene, which extracts columns of genes from supplementary tables. Genes are given as human symbols even where the study used another organism, and not in the table's order.

Column: 1471-2105-8-5.nxml--Gene_ID
Caption: misclassifications on the training as well as on the blind test data in Table **5**  Training and test error statistics with all possible subsets of six biomarkersGene RemovedFGFR4AF1QNAB2CDH2EHD1LSP1FVT1
Genes (38): ALDH7A1, APLP1, CAV1, CCND1, CKB, CNN3, COL3A1, CRMP1, FCGRT, GAP43, GAS1, GATA2, GYG2, HLA-DMA, HLA-DPB1, HLA-DQA1, HSPB2, IFI16, IGF2, IGFBP2, IL4R, LGALS3BP, MAP1B, METAP2, MLLT11, MN1, MYC, MYL4, OLFM1, PIM2, PRKAR2B, PTPN13, RCVRN, SFRP1, TLE2, TNFAIP6, TNNT1, TNNT2

Column: 1471-2105-8-5.nxml--Gene_ID_1
Genes (39): ACTA2, ANXA1, APP, ATN1, BIN1, CD99, CDH2, COL15A1, COL4A2, CRYAB, CTNNA1, DAPK1, DPYSL2, DPYSL4, DUSP6, ELF1, FGFR4, FHL1, GATM, GSTA4, GSTM5, HCLS1, IFITM1, IGFBP5, ITGA7, KDSR, KIF3C, MME, NFIB, NME2, PFN2, PTPRF, RBM38, REG1A, SELENBP1, SERPING1, SGCA, TIMP3, TUBB

Column: 1471-2105-8-5.nxml--Unnamed_0
Genes (7): CDH2, EHD1, FGFR4, KDSR, LSP1, MLLT11, NAB2
